Paper: PMC11319617
Source: Rummagene, which extracts columns of genes from supplementary tables. Genes are given as human symbols even where the study used another organism, and not in the table's order.

Column: 12015_2024_Article_10715.nxml-Table_3-Target_gene
Genes (5): GBA1, HBA2, BTK, IL2RG, WAS
